Paper: PMC5555751
Gene lists read by software from the paper's tables and supplementary files (Rummagene). Names were converted to human gene symbols, whatever the organism studied; row order is not kept.

Column: v1.xml-Table_1-Gene
Genes (18): AP3B1, AP3D1, BLOC1S3, BLOC1S6, DTNBP1, GPR143, HPS1, HPS3, HPS4, HPS5, HPS6, LYST, OCA2, SLC24A5, SLC38A8, SLC45A2, TYR, TYRP1

Column: v1.xml-Table_1-Albinism
Genes (16): AP3D1, BLOC1S3, BLOC1S6, DTNBP1, GPR143, HPS1, HPS3, HPS4, HPS5, HPS6, LYST, OCA2, SLC24A5, SLC45A2, TYR, TYRP1
